Paper: PMC12674215
Source: Rummagene, which extracts columns of genes from supplementary tables. Genes are given as human symbols even where the study used another organism, and not in the table's order.

Column: LABT_A_2434097_SM8567.xlsx-Suppl_Table1-Unnamed_6
Genes (126): CD101, SNRNP35, HIBCH, KNTC1, CEP112, PDE8B, CNTLN, SPATS2L, PCDH15, IKZF1, CPQ, CRYBG3, GALK2, EPHB1, LRRC59, BPTF, STAG1, PGM2, DOCK1, ZMAT4, GALNT16, SYNPR, IQGAP2, TAF1B, TFDP1, RUNX2, ST8SIA4, RAD51B, DUSP4, TNS1, RXRA, PALMD, SCMH1, AZIN2, LTBP1, MDGA2, ABHD4, IQCM, SCAI, ZFYVE9, NR5A1, CDYL2, WDR31, CLEC12A, MRPL47, PSPC1, MYOM3, SGIP1, WIPI1, PYGL, ZMYM5, ISOC2, NR5A2, FYRD1, QSER1, F2RL2, AGL, NR6A1, S100PBP, MAN1A1, PALD1, RBM15, ROR1, RARA, MCM8, EPHA5, SNX1, ATP4B, MAPKAP1, NEIL3, BAIAP2, ULK4, CARMIL1, ADAMTSL1, MAST4, ZSWIM6, RNF44, PLRG1, PHKB, AK8, PBX1, ANO4, TMEM178B, HS6ST3, ATP8A2, NALF1, NFIA, PATJ, APP, ZBTB38, LHCGR, TRIM45, CDIN1, SLC5A7, ITFG1, USHBP1, CNTN4, SIAE, RBMS3, ARSG, TRIM37, SSUH2, SAMSN1, CAMKK2, GTF2A1L, AK2, PARP4, CIAO2A, ELP3, SSC5D, GRIK2, RTL1, ZNF628, FAT1, MAK, SHISA7, TTLL11, ESR1, MYOF, FGB, ACADL, B3GLCT, UTRN, RALGAPA2, PROZ, ABHD12B
